Paper: PMC12024107
Gene lists read by software from the paper's tables and supplementary files (Rummagene). Names were converted to human gene symbols, whatever the organism studied; row order is not kept.

Column: animals-15-01141.nxml-Table_1-Gene_Symble
Genes (16): ADAMTS1, ALDOB, APOB, APOLD1, CCL17, CD69, COL21A1, DUSP1, FGA, FGB, FGG, GC, GZMA, HSP90AB1, HSPA5, IGSF11

Column: animals-15-01141.nxml-Table_4-Gene
Genes (19): AADAT, ALDOB, CCL17, CD69, COL21A1, DCLK1, DUSP1, ENPP2, FGB, GGT1, GZMA, HSP90AB1, HSPA5, IGSF11, MMP7, MYBPC1, MYL1, SYT8, TAC1
